Source: Rummagene, which extracts columns of genes from supplementary tables. Genes are given as human symbols even where the study used another organism, and not in the table's order.

Genes (14): SLC6A2 ADRB2 TNF NR3C1 HMGCR OPRM1 AGTR1 VEGFA INSR SLC6A4 HTR2A DRD2 MT-CO2 HRH1
Column: v1.xml-Table_2-Target

Genes (5): SMO LEPR S1PR1 GHSR PCSK9
Column: v1.xml-Table_4-Gene_name

Genes (10): EEF2K RPS6KC1 MAP3K1 CDK12 UHMK1 STRADA BCKDK TRIB1 PIP5K1A NRBP2
Column: v1.xml-Table_5-Gene_name

Paper: PMC6339563
